Source: Rummagene, which extracts columns of genes from supplementary tables. Genes are given as human symbols even where the study used another organism, and not in the table's order.

Genes (14): BSG, CD22, CD274, CD33, CD37, CD38, CD46, EGFR, ERBB2, FOLH1, GPA33, HK2, PSCA, PTPRC
Column: 41420_2023_Article_1778.nxml--Antigen
Caption: the efficacy of radiolabeled antibodies in lymphomas and therapeutic strategies, particularly anti-CD20 RPT (Table **1**)  Examples of antibody-based radiopharmaceuticals for cancer therapyCD20CD147DNACD22CD37HLA-DRCD38HK2PSMACD46CD33CD45CEAPD-L1A33HER2Ep-CAMTAG-72CSA-pEGFRPSCACEA/HSGCEA/haptenCD20/HSG

Paper: PMC10776600
